Paper: PMC8418603
Source: Rummagene, which extracts columns of genes from supplementary tables. Genes are given as human symbols even where the study used another organism, and not in the table's order.

Column: 41419_2021_4126_MOESM3_ESM.docx-0-Gene_name
Caption: (Fig. 1a). Cell morphology changed, and LNCaP ENZR cells became elongated and disarranged (Fig. **S1a**)  Supplementary figures and tables
Genes (5): CASP8, CFLAR, CXCL8, CXCR1, CXCR2
